Source: Rummagene, which extracts columns of genes from supplementary tables. Genes are given as human symbols even where the study used another organism, and not in the table's order.

Genes (768): ABCD4, ABHD18, ACADM, ACOT13, ACP6, ACSF3, ACTR10, ADAM10, ADCK1, ADCY7, ADD1, ADIPOR2, ADK, ADNP, ADSS2, AFG2A, AHCTF1, AHCYL2, AHDC1, AKAP7, AKAP8L, AKT2, ALKBH1, ALMS1, AMFR, AMOTL1, ANAPC5, ANGEL1, ANKRD13A, ANKRD36C, ANKRD49, AOPEP, AP4E1, APPBP2, ARFIP1, ARHGAP27, ARHGEF10L, ARHGEF2, ARID1B, ARL11, ARL15, ARL17A, ARL6IP5, ARRB2, ARSB, ASCC2, ATE1, ATF1, ATG4B, ATL2, ATP10D, ATP5F1A, ATP5F1C, ATP5IF1, ATP6V1E1, ATP9B, ATXN2, ATXN7L1, AXL, BAZ2B, BBS4, BCL2L13, BCOR, BID, BLTP1, BLTP3A, BLTP3B, BMPR2, BOD1L1, BPTF, BRAP, BRCA1, BRD1, BRD10, BRD4, BRI3, BSDC1, C10orf88, C17orf67, C1D, C2CD3, C2orf76, C3AR1, CALM1, CAMSAP1, CAPRIN2, CARS2, CASD1, CASK, CASP8AP2, CBFA2T2, CBFB, CBL, CBR4, CCAR1, CCDC102B, CCDC112, CCDC125, CCDC186, CCDC66, CCDC7, CCDC88A, CCDC88B, CCDC92, CCM2, CCP110, CD2AP, CD99, CDC14A, CDC14B, CDC16, CDC40, CDC42BPB, CENPC, CEP112, CEP120, CEP295, CEP43, CEP57L1, CEP70, CFAP44, CHIC1, CHPT1, CIRBP, CKAP5, CLASP2, CLK4, CNIH3, CNOT11, CNOT6L, CNTLN, COA1, COG6, COG7, COPB1, COPB2, COQ10B, COX19, CPEB3, CRACDL, CREB1, CREBBP, CRK, CRLF3, CRTAP, CRYL1, CST3, CTNNA1, CTNNBIP1, CTNND1, CUL5, CWF19L1, CWF19L2, CYB5R4, CYP20A1, D2HGDH, DAB1, DAP, DCBLD2, DCUN1D4, DDX17, DDX6, DGCR2, DGKH, DGUOK, DHRSX, DHX35, DHX8, DLST, DMTF1, DNAAF4, DNAH1, DNAJC24, DNAJC8, DNM3, DNTTIP1, DOP1A, DOP1B, DPM1, DPP8, DPY19L1, DPY19L4, DSTN, DSTYK, DYNC1H1, DYNC1LI1, ECHDC1, EDRF1, EEF2K, EHHADH, ELAVL1, ELP2, EMSY, ENG, EPB41, EPC1, EPG5, EPM2AIP1, EPN2, EPS15L1, ERBIN, ERCC6L2, ERLEC1, ERMAP, EVI5, EXOC1, EXOC6B, EXT2, FAM120B, FAM174A, FAM185A, FAM193A, FAM204A, FAM222B, FAM228B, FANCC, FBH1, FBXL4, FBXO11, FBXO3, FBXO7, FBXW4, FCHO1, FDX1, FECH, FLI1, FMR1, FOXK1, FRA10AC1, GABPA, GABPB1, GALNT11, GAPVD1, GATAD1, GFM2, GGT7, GIMAP2, GIMAP4, GLE1, GMIP, GNAS, GNE, GOLGA1, GOLM2, GOLPH3L, GOSR1, GPATCH8, GPX4, GRK5, GSE1, GTPBP10, HACD4, HAGH, HAPSTR1, HDAC2, HECA, HECTD1, HECTD4, HERC1, HERC3, HIBADH, HIBCH, HIKESHI, HIPK1, HLCS, HLTF, HMGCS1, HP1BP3, HUS1, IFT88, IKBKB, ILK, ILKAP, INO80D, INTS3, IP6K1, IP6K2, IRAK2, IRF2BP2, IST1, ITFG2, JAK1, JAK2, JMJD1C, KANSL3, KCNQ1, KCTD13, KCTD3, KDM3B, KDM5A, KIAA0753, KIF27, KLC1, KLHL18, KLHL20, KLHL22, KMT2A, KMT5B, KPNA5, KRABD5, KRCC1, L3MBTL3, LARP7, LARS2, LASP1, LENG8, LEPR, LHPP, LIMS1, LMO4, LRCH3, LRIG2, LRRC37A2, LRRC40, LTAP1, LYPLA1, MACF1, MAGED1, MAML1, MAML3, MAN2B1, MAN2B2, MAP3K14, MAP3K4, MAPK8, MAPKAPK5, MAPRE2, MARK2, MAU2, MBNL3, MBTD1, MBTPS2, MCCC2, MCM3AP, MCM9, MDM4, ME2, MECP2, MED13, MED13L, MED23, METTL16, METTL25, MFN1, MGMT, MGST2, MIB1, MINDY2, MLF1, MLH3, MOB1B, MPHOSPH8, MRI1, MRPS11, MRPS31, MSL2, MTBP, MTF2, MTMR10, MTMR14, MTMR3, MYO6, MYOF, NADK2, NAGK, NAPB, NBPF1, NBPF11, NCBP3, NCKAP1L, NCOA2, NCOA3, NCOA4, NCOA6, NDE1, NDUFAF6, NEB, NEK4, NFATC3, NFYC, NHLRC3, NMT1, NPHP4, NPLOC4, NPRL3, NPTN, NR2C2, NRBF2, NRF1, NSD2, NSUN4, NT5DC1, NUBPL, NUMA1, NUP133, NUP155, OAT, OCIAD1, ODF2L, OGA, OGFRL1, ORC3, OSGEP, PACRGL, PAIP2, PALS1, PAN3, PANK2, PAPOLA, PARN, PARP6, PBRM1, PC, PCGF3, PCNP, PDE6D, PDHX, PDS5A, PDZD2, PEX7, PFDN1, PHAF1, PHC3, PHF3, PHF8, PHKA2, PHTF1, PIEZO1, PIGB, PIGL, PIK3C3, PIK3CA, PIK3CD, PIK3CG, PIR, PLAAT3, PLAGL1, PLCG2, PLCL2, PLD3, PLEKHO1, POC1B, POFUT3, POGZ, POLD3, POMP, POU2F1, PPARGC1B, PPCDC, PPFIBP2, PPIG, PPIL4, PPM1D, PPM1F, PPP2CB, PPP2R2D, PPP2R5C, PPP3CA, PPP3CC, PPP4R3B, PPP6C, PRDM2, PRDM4, PREPL, PRIM1, PRKAG1, PRKCD, PRKCI, PRKRIP1, PRMT7, PRPF6, PRPSAP2, PRRC2B, PSME3IP1, PSMG2, PTGR3, PTPN9, PTPRN2, PURA, PWWP2A, PYGB, QSER1, R3HDM2, RAB4A, RAB9A, RABEP1, RABGAP1L, RABL6, RAC1, RAD21, RALBP1, RASAL3, RBBP5, RBBP6, RBBP7, RBL1, RBM33, RBSN, RC3H1, RCSD1, RECK, REEP3, REV1, RFX7, RIGI, RIMKLB, RNF115, RNF135, RNF138, RNF168, RNF185, RNF214, RNF216, RNF34, RNF38, RNF6, RNPC3, ROCK2, RPAIN, RPAP3, RPGR, RPRD2, RSRP1, RTCA, RTF1, RTN4IP1, SAMD4B, SAMD9L, SCAF8, SCAMP1, SCAMP2, SCAP, SDAD1, SDHC, SENP2, SENP6, SENP7, SERINC1, SERTAD2, SESN1, SETD2, SETD4, SETDB1, SETX, SF3B1, SFSWAP, SFXN2, SFXN5, SH2B3, SH3KBP1, SIK2, SIMC1, SIPA1, SIRAL2, SLAIN1, SLC15A4, SLC23A2, SLC25A16, SLC25A26, SLC25A3, SLC25A53, SLC30A9, SLC39A9, SLC46A3, SLC7A7, SLF1, SLK, SMAD2, SMAD3, SMARCB1, SMARCC2, SMC2, SMC3, SMC4, SMS, SMURF1, SMURF2, SMYD4, SNRK, SNX19, SNX2, SNX24, SOS1, SP1, SPAST, SPEN, SPPL3, SPTAN1, SRP54, SRPK2, SRSF5, ST3GAL5, ST3GAL6, ST7L, STAM2, STAMBP, STARD3NL, STAU2, STIM1, STX7, STX8, SUB1, SUDS3, SUFU, SUMO2, SUZ12, SYNRG, TACC1, TADA2A, TAF1, TAF4, TAF5L, TAMM41, TARBP1, TASOR, TATDN3, TBC1D1, TBCK, TCEA1, TDRD3, TDRD7, TERF1, TET3, TFB1M, TGFB1, THUMPD1, THUMPD2, TIA1, TIAM2, TIMM23B, TJP1, TLK2, TM2D1, TMEM144, TMEM164, TMEM245, TMEM248, TMEM268, TMEM41B, TMEM65, TNK2, TNRC6A, TNRC6C, TOGARAM1, TP53BP1, TPGS2, TRAK1, TRAPPC11, TRAPPC8, TRIM2, TRIM23, TRIM24, TRIM4, TRIO, TRRAP, TSC1, TSLIG1, TTBK2, TTC14, TTC33, TTC7A, TTYH2, TUT4, TXNRD1, UBAC2, UBE2E1, UBE2E3, UBE2J2, UBE2K, UBE4B, UBL3, UBN1, UBN2, UBXN2A, UFSP2, UMAD1, UNK, UQCC1, USF2, USF3, USO1, USP13, USP16, USP24, USP28, USP33, USP4, USP42, USP48, USP54, UST, UTP23, UTY, VAPB, VPS29, VPS35L, VPS37B, VPS39, VPS50, VRK1, WASF2, WASHC3, WASHC4, WASHC5, WDFY1, WDFY2, WDR20, WDR47, WDR59, WDR70, WDR82, WWOX, XPC, XPO1, XPO4, YAF2, YIPF4, YWHAH, YY1AP1, ZBED5, ZBTB38, ZBTB4, ZC2HC1A, ZC3H14, ZC3H4, ZCCHC8, ZDHHC2, ZDHHC21, ZFYVE16, ZMYND8, ZNF138, ZNF148, ZNF169, ZNF217, ZNF235, ZNF236, ZNF248, ZNF251, ZNF254, ZNF26, ZNF322, ZNF333, ZNF33B, ZNF362, ZNF44, ZNF490, ZNF512, ZNF518A, ZNF532, ZNF569, ZNF586, ZNF594, ZNF611, ZNF644, ZNF678, ZNF717, ZNF718, ZNF721, ZNF76, ZNF785, ZNF789, ZNF83, ZNF862, ZNF91, ZNG1B, ZSWIM6, ZSWIM7, ZYG11B
Column: 41586_2025_9534_MOESM3_ESM.xlsx-Supplementary_Table_17-Unnamed_53

Genes (967): AAK1, AASDH, AATF, ABCB10, ABCB7, ABHD17B, ABI1, ABL1, ACAP2, ACBD3, ACIN1, ACSL3, ACTR2, ADAM17, ADNP2, ADPGK, AEBP2, AFDN, AFF4, AFTPH, AGO1, AGO3, AGPAT3, AIMP1, AKAP13, AKAP9, AKIRIN1, AKNA, ALG6, ALKBH8, ALS2, ANAPC1, ANAPC4, ANAPC7, ANKFY1, ANKIB1, ANKMY1, ANKRD11, ANKRD12, ANKRD13C, ANKRD6, ANO10, ANO6, ANP32A, AP1G1, AP2B1, AP3B1, AP3S1, APC, AQR, ARAP1, ARB2A, ARF1, ARFGEF1, ARFGEF2, ARHGAP1, ARHGAP31, ARHGAP45, ARHGEF11, ARID1A, ARID2, ARID4B, ARIH1, ARIH2, ARL3, ARMC2, ARMC8, ARMH3, ARPC3, ARSG, ASXL2, ATF2, ATG12, ATP5MC2, ATP6V1B2, ATP6V1C1, ATP6V1H, ATPAF2, ATRX, ATXN2L, AVL9, B4GALT1, BANP, BAZ1B, BAZ2A, BCAP29, BCCIP, BCLAF1, BCR, BDP1, BET1, BICD1, BICD2, BIRC2, BLCAP, BLZF1, BMS1, BORCS5, BRAF, BRD7, BRI3BP, BTBD7, BTBD9, BTK, BTRC, C1GALT1, C6orf89, C9orf85, CAND1, CAP1, CAPZA2, CARD8, CARNMT1, CASC3, CAST, CBX5, CCDC138, CCDC14, CCDC149, CCDC18, CCDC30, CCDC57, CCDC82, CCDC93, CCND2, CCNT2, CCPG1, CD53, CDC123, CDC42SE2, CDC73, CDK12, CDK17, CDK5RAP2, CDK8, CDYL, CEBPG, CELF1, CEP152, CEP192, CEP250, CEP350, CEP57, CEP63, CEP95, CERS5, CFDP1, CGAS, CHCHD3, CHFR, CHIC2, CHODL, CHORDC1, CHP1, CLASP1, CLCN3, CLCN6, CLEC16A, CLIP1, CLNS1A, CLOCK, CLPX, CMIP, CMPK1, CMTM7, CMTR2, CNOT10, CNOT2, CNOT4, CNOT6, CNST, CNTRL, COG3, COG5, COMT, CORO1A, CORO1C, CPSF3, CPSF6, CPSF7, CREBZF, CRTC1, CSAD, CSDE1, CSNK1G3, CSNK2A1, CTBS, CTCF, CTSZ, CUL2, CUL3, CUX1, CXorf38, CYBA, DAP3, DCAF1, DCAF10, DCAF5, DCAF7, DCP1A, DCP2, DCUN1D5, DDB1, DDHD1, DDX50, DDX55, DDX60, DECR1, DEGS1, DESI2, DGKZ, DHRS7B, DHX30, DHX36, DIDO1, DIS3L2, DLG1, DLGAP4, DMXL1, DNAJC1, DNAJC11, DNAJC16, DNAJC2, DNAJC21, DNAJC7, DNAJC9, DNHD1, DNM2, DOCK2, DTWD1, DYNC1I2, DYNC1LI2, DYRK1A, EEIG2, EFCAB14, EFL1, EHBP1, EHMT1, EIF2AK2, EIF2AK3, EIF2AK4, EIF2B3, EIF3A, EIF3L, ELMO2, ELMOD3, ELP3, EMC2, ENTPD6, EP300, EPS8, ERC1, ERCC3, ERCC8, ERI3, ERMP1, ESCO1, ETFA, EWSR1, EXOC2, EXOC3, EXOC4, EXOC5, EYA3, FAF1, FAM120A, FAM13B, FAM193B, FAM241A, FAM91A1, FAN1, FARP2, FBXO34, FBXO42, FBXO9, FBXW11, FBXW8, FNBP4, FOCAD, FOXJ3, FOXK2, FRS2, FRYL, FTCDNL1, FTO, FUBP3, FUS, FXR1, FYRD1, FYTTD1, G3BP2, GALNT7, GART, GASK1B, GATAD2A, GBF1, GDAP2, GGA2, GGNBP2, GIGYF2, GIT2, GLG1, GLMN, GLRX3, GLS, GLYR1, GMPS, GNAI2, GNB1, GOLIM4, GON4L, GPATCH2L, GPBP1, GPBP1L1, GPR107, GPR132, GRK2, GSK3B, GTF2A2, GTF2F2, GTF2H1, GXYLT1, HACD3, HACL1, HADHA, HAT1, HDAC8, HDIP1, HDLBP, HDX, HEATR5A, HELZ, HERC4, HERPUD2, HEXD, HMBOX1, HNRNPC, HNRNPD, HNRNPL, HNRNPLL, HNRNPR, HNRNPUL1, HSD17B12, HSF1, HTT, HUWE1, IBTK, ICE2, IDE, IFT122, ILRUN, INPP5B, INTS4, INTS6L, INTS8, IPO9, IRF2, IRF3, ITCH, ITFG1, ITPR1, ITSN2, IVNS1ABP, IWS1, JADE1, JKAMP, KANSL1L, KAT6A, KAT7, KATNBL1, KATNIP, KCMF1, KDM1A, KDM1B, KDM5D, KDM6A, KIAA0319L, KIAA0825, KIAA0930, KIF16B, KIF5B, KLHL28, KLHL7, KMT2C, KMT2D, KMT2E, KPNA1, KPNA3, KPNA6, KRAS, KRIT1, KTN1, LAPTM5, LARP1, LARP4, LBR, LCMT1, LCOR, LEMD3, LETMD1, LGALS9, LIMK1, LIN54, LMBR1, LNPEP, LONP2, LPGAT1, LUC7L3, LUZP1, LYPLAL1, MADD, MAEA, MAN2C1, MAP2K4, MAP3K2, MAP4K5, MAPK1, MAPKAP1, MARCHF6, MARCHF7, MARK3, MAST2, MAVS, MBD5, MBNL1, MBNL2, MBTPS1, MCPH1, MED15, MED4, METAP1, METTL14, METTL8, MFSD12, MGA, MGME1, MGRN1, MIA2, MICAL3, MICU2, MIDEAS, MIER1, MIGA1, MINK1, MKRN1, MLLT10, MMS22L, MOB1A, MON2, MORC2, MORC3, MORF4L1, MOSMO, MPRIP, MRPL20, MRPL3, MRRF, MRTFA, MRTFB, MSANTD2, MSRA, MTERF4, MTHFD2L, MTM1, MTOR, MTR, MTX2, MYCBP2, MYH9, MYO9A, N4BP1, NAA16, NAA38, NAA50, NAB1, NADSYN1, NAF1, NAP1L4, NBAS, NBDY, NBEAL1, NCKAP5L, NCOR1, NCOR2, NDUFA10, NDUFS1, NDUFV2, NDUFV3, NEK9, NEMF, NFAT5, NFATC1, NFATC2IP, NFE2L2, NFX1, NHLRC2, NIPA2, NIPBL, NKTR, NLK, NNT, NOL8, NPAT, NPC2, NPIPB5, NRP2, NSD1, NSL1, NSMCE2, NSRP1, NSUN2, NSUN3, NT5C3A, NUCKS1, NUDT21, NUP107, NUP153, NUP88, NUS1, NVL, OCRL, ODR4, OGT, ORC2, ORC4, ORC5, OSBP, OSTF1, OTUD5, OTULIN, OXNAD1, PABPC4, PAFAH1B1, PAFAH1B2, PAK1, PAK2, PARP1, PARP8, PCBD2, PCF11, PCM1, PCSK7, PDCD6, PDCD6IP, PDE7A, PDS5B, PDSS2, PDZD8, PEPD, PEX13, PGGT1B, PHACTR2, PHF11, PHF12, PHF20L1, PHIP, PHKB, PHRF1, PI4KA, PI4KB, PIAS1, PIGC, PIK3C2A, PIP4K2A, PIP4P2, PKNOX1, PKP4, PLEC, PLEKHM2, PNISR, POM121, POM121C, PPA2, PPIP5K1, PPIP5K2, PPM1A, PPP2R3C, PPP2R5A, PPP3CB, PPP4R3A, PPP6R1, PPP6R3, PPT1, PPTC7, PRCC, PRDM10, PRKAA1, PRKAR2A, PRMT2, PRR14L, PSMA4, PSMD4, PSME4, PTBP2, PTBP3, PTCD3, PTGES3, PTPN18, PTPN4, PTPRA, PTTG1IP, PUDP, PUM1, PUM2, PURB, PUS10, QRSL1, R3HDM1, RAB12, RAB14, RAB2A, RAB3GAP1, RAB3GAP2, RAB6A, RACGAP1, RAD52, RAD54L2, RAF1, RALGAPA1, RALGAPB, RALY, RANBP10, RAP1A, RASA1, RASSF1, RBAK-RBAKDN, RBFOX2, RBL2, RBM12B, RBM23, RBM25, RBM26, RBM4, RBM41, RBM5, RBM6, RHBDD1, RHEB, RHOQ, RHOT1, RIF1, RNF10, RNF114, RNF14, RNF169, RNF19A, RNF2, RNF20, RNF4, RNLS, RNPS1, RO60, RPA1, RPS6KA1, RPS6KB1, RPTOR, RREB1, RRP36, RSBN1, RSF1, RSPRY1, RSRC2, RTCB, RTF2, RTN3, RTN4, RUFY1, RUFY3, RUSC2, RYK, SAE1, SAMD8, SAMTOR, SBNO1, SCAF11, SCAPER, SCFD1, SCP2, SCRN3, SDHB, SEC22A, SEC23A, SEC23IP, SEC24B, SEC31A, SECISBP2, SELENOF, SELENOI, SENP5, SEPTIN7, SERGEF, SETD5, SF1, SF3B3, SFPQ, SFT2D1, SGPP1, SH3GL1, SH3RF1, SHPRH, SIL1, SIN3B, SIPA1L3, SIRAL1, SIRPA, SKIC3, SKIL, SLAIN2, SLC10A7, SLC25A12, SLC25A13, SLC25A25, SLC25A46, SLC30A5, SLC30A6, SLC35B3, SLC35B4, SLC35F5, SLC39A11, SLC8B1, SLC9A6, SLF2, SLMAP, SMAD4, SMAD5, SMAP1, SMARCA2, SMARCA4, SMARCA5, SMARCAL1, SMC5, SMG1, SMG6, SNAP23, SNX13, SNX14, SNX30, SNX4, SNX5, SNX8, SON, SP140L, SP3, SPICE1, SPOPL, SPPL2A, SPTLC1, SQSTM1, SRBD1, SRP72, SRRM1, SSBP1, ST3GAL2, STAG1, STAM, STIM2, STK24, STK35, STK38L, STRN, STRN3, STX16, STX5, STXBP3, STXBP5, STYXL1, SYCP2, SYMPK, SYNJ1, TANGO6, TBC1D15, TBCA, TBCD, TECPR2, TENT2, TEX10, TFCP2, THOC1, THRAP3, TIAL1, TIMMDC1, TLK1, TM2D3, TM9SF2, TMBIM4, TMC6, TMCC1, TMCO4, TMEM123, TMEM161B, TMEM168, TMEM184C, TMEM209, TMEM230, TMEM260, TMEM63A, TMEM68, TMF1, TMLHE, TMOD3, TMPO, TMTC4, TMX1, TNKS, TNKS2, TOR1AIP1, TPK1, TPR, TPST2, TRA2A, TRAF3, TRAM1, TRAPPC12, TRAPPC13, TRAPPC9, TRIM26, TRIM33, TRIM44, TRIM56, TRIQK, TRMT10B, TRPM7, TSC22D2, TSG101, TSLIG3B, TSTD2, TTC13, TTC17, TTC21B, TTC3, TTC39C, TTC9C, TTL, TUBA1A, TUBGCP2, TUBGCP3, TXNDC12, TXNRD3, TYW1, TYW1B, U2SURP, UBA2, UBA3, UBA5, UBA6, UBAP2L, UBE2D2, UBE2E2, UBE2G1, UBE2H, UBE2L3, UBE2N, UBE2V2, UBE2Z, UBE3A, UBE3C, UBE3D, UBLCP1, UBR1, UBR3, UFL1, UHMK1, UHRF2, UIMC1, ULK4, UNC93B1, UPF1, UPF2, UPF3A, UPRT, URGCP, USP10, USP12, USP25, USP34, USP45, USP47, USP7, USP8, UXS1, VAV1, VEZT, VKORC1L1, VPS13A, VPS13B, VPS13C, VPS41, VPS4B, VPS53, VPS54, VTI1A, WAC, WAPL, WASL, WBP11, WDR19, WDR25, WDR37, WDR41, WDR44, WDR7, WIPF2, WWC2, WWP2, XPNPEP3, XPO7, XPR1, XRCC5, XRRA1, YTHDC1, YTHDC2, YTHDF2, YWHAB, YWHAE, YWHAZ, ZBED4, ZBTB35, ZBTB37, ZBTB40, ZC3H18, ZC3H3, ZC3H7A, ZCCHC7, ZDHHC17, ZDHHC3, ZDHHC7, ZFAND4, ZFAND6, ZFAT, ZFP64, ZFR, ZFX, ZMYM1, ZMYM5, ZNF106, ZNF107, ZNF133, ZNF207, ZNF24, ZNF267, ZNF280D, ZNF33A, ZNF346, ZNF398, ZNF43, ZNF430, ZNF451, ZNF519, ZNF562, ZNF577, ZNF592, ZNF621, ZNF638, ZNF680, ZNF75D, ZNF780B, ZNF782, ZNF791, ZNF800, ZRANB2, ZRANB3, ZRSR2, ZSCAN5A, ZSWIM8, ZW10, ZXDC, ZZEF1
Column: 41586_2025_9534_MOESM3_ESM.xlsx-Supplementary_Table_17-Unnamed_54

Genes (91): AFG3L2, APTX, ATP6V1D, BMPR1A, C1orf54, CD4, CDIN1, CEP162, CEP170, CHD7, CHD8, CHD9, DEF6, DENR, DPP9, DPYSL2, FAM20B, FAM3C, FLVCR1, FNBP1L, GALNT10, GOLGA3, GTF2E2, HBS1L, HTRA1, IGSF21, ING5, IPO5, IREB2, ITGA9, JAZF1, KCNK13, KIF2A, LAT2, LHFPL2, LRP6, LYRM4, MKNK1, MLXIPL, MMD, MTFR1, MTHFD1L, MVB12B, NAA15, NAA20, NCKAP5, NF2, NFATC2, NFIC, NOSIP, NRDE2, NUDCD3, NUDT5, PALD1, PHAX, PKD2, PMPCB, POLR1D, PRKCA, PRPF40B, RAB40C, RHOH, RNF121, RUBCNL, SCYL3, SDCCAG8, SKI, SLC37A1, SLCO2B1, SMU1, SS18L1, STARD9, SUPV3L1, TAB2, TATDN1, THOC7, TIMM23, TMEM182, TNS3, TRIP4, TRMT1L, TTC39B, WDFY4, WDR35, WDR81, XKR6, ZDHHC6, ZNF253, ZNF431, ZNF675, ZNF783
Column: 41586_2025_9534_MOESM3_ESM.xlsx-Supplementary_Table_17-Unnamed_55

Genes (25): ANKRD46, AP4S1, ARHGAP24, ARHGAP25, ARHGEF12, DBT, GALNT2, L3MBTL4, LPCAT2, LRCH1, MAML2, MBIP, NUDT3, OBI1, PLXDC2, PRKCH, RMDN1, SORT1, SSPN, STAMBPL1, SUGCT, TGFA, WRN, YY1, ZNF439
Column: 41586_2025_9534_MOESM3_ESM.xlsx-Supplementary_Table_17-Unnamed_56

Genes (50): ARHGAP12, ARHGAP6, ATP5PF, BHLHE41, BMP2K, CCDC40, DISP1, DTWD2, ELOVL6, EPB41L2, ETS1, FAM135A, FANCM, GRSF1, HELLS, IGBP1, KCNC3, KLHL5, LDLRAD4, LRP12, MAGI1, MAN1C1, MAP3K7, MFSD8, MGAT4A, MSL1, MTUS1, NARS2, NCBP1, NELFA, NIPAL2, PIP5K1A, PTPRO, RANBP3, RASSF8, RBM14-RBM4, RCHY1, RHBDF2, RIMOC1, RNASET2, RUNX2, SEC61A2, SENP1, SNCA, SUPT5H, SYT17, TLN2, TMEM117, WIPF1, ZNF124
Column: 41586_2025_9534_MOESM3_ESM.xlsx-Supplementary_Table_17-Unnamed_57

Genes (13): ABCC4, CFAP74, COL25A1, DIPK1A, FOXP2, KCNQ3, MARCHF3, NAV3, NECTIN3, NLGN4Y, OR3A2, TENM4, TPTE2
Column: 41586_2025_9534_MOESM3_ESM.xlsx-Supplementary_Table_17-Unnamed_58

Genes (67): ABI2, AGL, AMPD3, APBA2, ARMH4, ATP6V0A2, BROX, C3, CCDC146, CILK1, CROCC, CYP27C1, EDA2R, EMID1, ENOSF1, ESRRB, ESRRG, EVL, FAM149B1, FAM177B, FAM3B, FGL1, GAA, GPR135, H2AZ2, HLA-DMB, HPS3, HS3ST1, IQSEC2, ITGA5, KIF3C, KLHDC2, MFSD6, MMP24OS, MORC4, NDRG2, OFD1, PCED1B, PCNT, PCNX2, PDCD1LG2, PIH1D1, PILRB, PLEKHG5, PRPF38B, PSMG4, PTPRB, RBMS2, RCBTB1, RNF166, SFMBT1, SMIM8, SNRNP70, STK17A, TMIGD3, TNFRSF25, TRIM36, USP40, VASH1, WBP2NL, ZC3HC1, ZFPM2, ZNF546, ZNF766, ZNF821, ZSCAN30, ZSWIM5
Column: 41586_2025_9534_MOESM3_ESM.xlsx-Supplementary_Table_17-Unnamed_59

Genes (7): B3GNT5, CTTNBP2NL, DOCK4, FAM149A, PACRG, PSMA1, TMOD1
Column: 41586_2025_9534_MOESM3_ESM.xlsx-Supplementary_Table_17-Unnamed_60

Genes (56): AASS, ACSF2, AKT3, ANKRD28, APH1B, ATP1B1, BCAS3, BTBD8, CATSPERE, CCNG2, CDR2, CEP126, CLU, CTDSPL, DENND5B, DLG2, FBXL20, FGGY, GAB1, GKAP1, GPM6B, HGF, IDS, JADE2, KLHL24, LRTM3, MAP1B, MARCHF8, MARF1, MID1, NEK3, PATL2, PCLO, PEBP4, PELI2, PLCL1, PLEKHA1, PLEKHH2, PNPLA7, PRKN, REPS2, RSAD2, SANBR, SLC35F3, SPTLC3, SYF2, SYNE1, TENT5A, TLR4, TMEM178B, TRPC1, TXNDC16, WDR48, YPEL3, ZBTB20, ZC3H6
Column: 41586_2025_9534_MOESM3_ESM.xlsx-Supplementary_Table_17-Unnamed_61

Genes (70): ACSS1, ADAMTS19, ALDH2, ANKRD50, AOAH, APOLD1, ARID3B, ARID4A, ATG14, ATOSA, AUH, CAB39L, CASP10, CAT, CDK19, CFLAR, CREBL2, CREBRF, CSF2RA, CXADR, DDB2, DUSP16, GATAD2B, GCC2, HGSNAT, HMGN5, KAT2B, KDM7A, KLHDC1, MANBA, MAPK8IP3, MEF2D, MIS18BP1, MRE11, MTHFR, NBPF12, NBR1, PCMTD1, PDCD4, PDE4DIP, PILRA, PLEKHM3, PSIP1, RB1CC1, RICTOR, RNF213, RUBCN, SIRT1, SLC18B1, SLC22A23, SLC35D2, SLC35E3, SMAP2, SNAP29, SSBP2, STAG2, SYCP2L, TBC1D9, TCP11L2, TNRC6B, TOX4, TP53INP1, TRIM66, TSGA10, TTC8, UBXN7, WDTC1, YPEL2, ZBTB44, ZER1
Column: 41586_2025_9534_MOESM3_ESM.xlsx-Supplementary_Table_17-Unnamed_62

Genes (14): CGNL1, CH25H, CYP27A1, GNLY, H1-0, IER3, MYRIP, OLR1, PDGFB, PTCHD4, RNF150, SERPINE1, SGK1, TEX14
Column: 41586_2025_9534_MOESM3_ESM.xlsx-Supplementary_Table_17-Unnamed_63

Genes (59): ANGPT2, ANKUB1, APOC2, ATP8B1, BCL2L14, C11orf65, CARHSP1, CC2D2A, CCDC200, CEMIP, CGGBP1, DLEU7, ENO4, FAM227B, FBXL13, FILIP1L, FSIP2, GLIPR1L1, GNL3, GPSM2, H2AC8, HDGFL3, HTR2B, IL1A, INKA2, INSYN2B, IQCH, LAMA2, MAK, MALRD1, MCF2L2, MMP24, MTCP1, NEK11, NME9, NT5C, OMG, OPRM1, OVOL2, PAQR3, PDE5A, PROCR, PSMA3, PTRH2, RAB11A, REDIC1, RPA3, RPS27L, SEMA6A, SGCE, SLC7A6OS, SPATA1, STRADB, TCHP, TRIB1, TRIM5, TSHR, UQCC5, ZFP36L1
Column: 41586_2025_9534_MOESM3_ESM.xlsx-Supplementary_Table_17-Unnamed_64

Genes (47): AIF1, ATP5F1E, FAU, NACA, RPL11, RPL12, RPL13, RPL13A, RPL14, RPL19, RPL22, RPL23, RPL23A, RPL24, RPL26, RPL27A, RPL28, RPL3, RPL32, RPL35, RPL36A, RPL37, RPL37A, RPL38, RPL39, RPL8, RPLP2, RPS11, RPS15, RPS18, RPS20, RPS23, RPS24, RPS25, RPS27, RPS27A, RPS3, RPS4X, RPS6, RPS8, SNRPD2, TMSB10, TOMM7, TPT1, UBA52, UQCR10, UQCRB
Column: 41586_2025_9534_MOESM3_ESM.xlsx-Supplementary_Table_17-Unnamed_65

Genes (58): ATP5ME, BLOC1S1, COX7C, EEF1A1, EEF1B2, EEF1D, EIF1, GAPDH, MYL6, NDUFS6, NSA2, OAZ1, PCBP1, PDCD5, PFDN5, PFN1, PTMA, RACK1, RPL10, RPL10A, RPL15, RPL18, RPL18A, RPL21, RPL27, RPL29, RPL30, RPL31, RPL34, RPL35A, RPL36, RPL36AL, RPL4, RPL41, RPL5, RPL6, RPL7, RPL7A, RPL9, RPLP0, RPS12, RPS14, RPS15A, RPS16, RPS19, RPS21, RPS28, RPS3A, RPS5, RPS7, RPS9, RWDD1, S100A11, SERF2, SRP14, TMA7, TMSB4X, TYROBP
Column: 41586_2025_9534_MOESM3_ESM.xlsx-Supplementary_Table_17-Unnamed_66

Genes (5): FTL, GTF3A, RPLP1, RPS2, YBX1
Column: 41586_2025_9534_MOESM3_ESM.xlsx-Supplementary_Table_17-Unnamed_67

Genes (5): CD163, CD163L1, CREB5, S100A8, S100A9
Column: 41586_2025_9534_MOESM3_ESM.xlsx-Supplementary_Table_17-Unnamed_69

Genes (39): ALPK1, AMOT, ANKS1A, ANOS1, APOE, BZW2, CEACAM21, CHST11, DTNBP1, EBPL, EEFSEC, EZH2, GAS6, GPR180, HIVEP3, IKZF2, MCF2, MFF, MPZL1, MTCH2, NASP, NLN, PDE1B, PRKD3, RNF217, RUNX1, SH2D4A, SH3RF3, SIPA1L2, SLC11A2, SLC25A32, SLC2A5, SMCO4, SRGAP1, STEAP3, TGFBR1, USP31, WNT5A, ZUP1
Column: 41586_2025_9534_MOESM3_ESM.xlsx-Supplementary_Table_17-Unnamed_70

Genes (56): ABHD5, ADAM9, AK2, ALDH18A1, ALOX5, APOL6, ARHGAP26, ATP11A, BACH1, CARM1, CCNL1, CHEK2, CRLS1, CRPPA, CTSC, EDEM1, EIF2S2, EIF4A1, ELL, ELOVL5, ERLIN1, FLOT2, FLT1, GCA, GLA, GRB2, HDAC4, HNRNPA1, HRH2, LPCAT3, LY96, MARCHF1, MORF4L2, MTHFD2, MVP, NPM1, OTUD6B, PARP9, PIK3AP1, PUS7, PXN, RAB30, RBMS1, RRBP1, SERPINB1, SETD7, SLC12A9, SLC31A1, TM9SF4, TMBIM1, TNFRSF10D, TPM4, TRIM25, XRN2, YARS1, ZNG1F
Column: 41586_2025_9534_MOESM3_ESM.xlsx-Supplementary_Table_17-Unnamed_71

Genes (24): ACER3, APOC1, BATF, BTBD19, CPEB4, IL4R, JAK3, KLHL2, LAP3, LIMK2, LMNB1, MAP3K8, NIBAN1, NLRC5, PIM1, PSTPIP2, PTPN1, PTPN2, PYGL, SCIN, SIGLEC9, SLC7A1, SPATA6, TBC1D14
Column: 41586_2025_9534_MOESM3_ESM.xlsx-Supplementary_Table_17-Unnamed_72

Genes (37): AFAP1, ARFGAP3, ARLN, BMAL1, CASP4, CUL1, DARS1, DCAF6, DENND3, ENO1, ETV6, FAM89A, GPI, HEATR3, IKBKE, IL1RAP, ITGAV, NECTIN2, PAICS, PCSK5, PGS1, PHC2, PKM, PNKD, PPARD, PROS1, RAPGEF4, SFXN1, SLC20A1, SNAPC1, STAT3, TBC1D2B, TBC1D30, TMED8, ZBTB25, ZNG1A, ZNRF1
Column: 41586_2025_9534_MOESM3_ESM.xlsx-Supplementary_Table_17-Unnamed_73

Genes (14): CCDC170, COLEC12, ESR1, EYA2, FGF13, IL12RB2, IQGAP2, MARCO, MPPED2, MS4A4E, P2RY14, SCN9A, SELENOP, SIGLEC1
Column: 41586_2025_9534_MOESM3_ESM.xlsx-Supplementary_Table_17-Unnamed_77

Genes (20): ABCC3, ADGRG6, AFF3, CDK14, DLGAP2, DNMBP, DOCK1, HRH1, KCNAB1, LYVE1, MAMDC2, MBOAT1, MYO1D, PID1, PKIB, RANBP17, RASGEF1B, SH3PXD2A, STK39, ZNF804A
Column: 41586_2025_9534_MOESM3_ESM.xlsx-Supplementary_Table_17-Unnamed_78

Genes (46): ACVR2A, AP1S2, ARHGAP5, ASTN2, ATAD2, DAB2, DNAAF9, EDA, EPHB1, EVA1C, FCHSD2, FGD6, FRMD4B, GALM, GYPC, HPN, IL7, ITSN1, LGMN, MARK4, MFHAS1, MIPEP, MRC1, MYO5A, NRP1, OPHN1, PBX3, PDGFC, PEAK1, PTPRM, RHOBTB1, SAMD4A, SEPTIN11, SERINC5, SGMS1, SGPL1, SNX6, SPATS2L, SPON1, ST7, TTN, UNC13B, WWP1, XAF1, ZNF117, ZNF573
Column: 41586_2025_9534_MOESM3_ESM.xlsx-Supplementary_Table_17-Unnamed_79

Genes (8): CLEC5A, FMN1, HTR7, MGAM, RGL1, SLC38A6, STARD13, THRB
Column: 41586_2025_9534_MOESM3_ESM.xlsx-Supplementary_Table_17-Unnamed_80

Genes (22): ANTXR2, ARHGAP10, CLEC2B, CPNE8, DAPK1, DPYD, EMILIN2, FGR, IL15, IQGAP1, LDLRAD3, LILRB2, MCTP1, PAPSS2, PLXNC1, PRR16, SESTD1, SLC16A10, SULF2, TES, TIMP1, VAV3
Column: 41586_2025_9534_MOESM3_ESM.xlsx-Supplementary_Table_17-Unnamed_81

Genes (14): ANXA1, AQP9, CD300E, CD36, CD44, CLEC12A, CR1, FCN1, IL1R2, ITGA4, KCNE1, PADI4, THBS1, VCAN
Column: 41586_2025_9534_MOESM3_ESM.xlsx-Supplementary_Table_17-Unnamed_82

Genes (18): ADGRE5, CCDC88C, CLIP4, DYSF, ECE1, FRY, FYN, LYZ, MCTP2, RIPOR2, SASH1, SLC16A7, SLC22A15, SLC24A4, SLCO3A1, SNTB1, SVIL, VNN1
Column: 41586_2025_9534_MOESM3_ESM.xlsx-Supplementary_Table_17-Unnamed_83

Genes (7): COL23A1, CTSA, FAM110B, GK, HLA-DQB1, MGAT1, NEURL2
Column: 41586_2025_9534_MOESM3_ESM.xlsx-Supplementary_Table_17-Unnamed_84

Genes (24): ABCA7, BHLHE40, CD55, CEACAM1, CLIC4, HILPDA, HMOX1, LDHA, LITAF, MXD1, NFIL3, PFKFB4, PGK1, PLAUR, RAB20, RNF144B, RNF149, RNF24, SDCBP, SIPA1L1, SOD2, THEMIS2, TNFRSF1B, TNFSF13B
Column: 41586_2025_9534_MOESM3_ESM.xlsx-Supplementary_Table_17-Unnamed_85

Genes (13): ADGRE1, ADGRE2, BCL6, FAM20A, FLVCR2, IFITM2, LILRB3, MAFB, MYO1G, PLTP, SH3PXD2B, SLC11A1, TBC1D8
Column: 41586_2025_9534_MOESM3_ESM.xlsx-Supplementary_Table_17-Unnamed_86

Genes (6): ADM, CXCL8, CXCR4, FOSL2, NAMPT, PLIN2
Column: 41586_2025_9534_MOESM3_ESM.xlsx-Supplementary_Table_17-Unnamed_87

Genes (47): ABTB3, ADD3, ALDH1A2, ARID5B, BICC1, CCDC69, CPD, CPPED1, CRTC3, CTSS, CYFIP2, CYRIA, CYTIP, DIAPH1, DMXL2, DRAM1, DUSP6, FOXP1, GK5, HIVEP1, JARID2, KCNAB2, KYNU, LRRK2, LTA4H, MAP3K1, MEGF9, NAAA, NDRG1, NOCT, NOTCH2, P2RY8, PECAM1, PLBD1, PRKCE, RAB11FIP1, RTN1, RXRA, SH3BP5, SNED1, STK17B, STK38, TMEM71, TNFAIP2, TXNIP, UTRN, ZDHHC20
Column: 41586_2025_9534_MOESM3_ESM.xlsx-Supplementary_Table_17-Unnamed_88

Genes (48): ACVR1B, AGFG1, ARHGAP18, ARHGEF3, ASAP1, ATP1B3, B2M, B4GALT5, CASP1, CD58, CHST15, CSGALNACT2, CYTH1, DOCK5, FBXL5, GAS7, GCH1, GNS, H1-3, H3-3A, HLA-B, IFI30, IGF2R, IQSEC1, KIAA1958, MBOAT7, MCL1, MICAL2, MS4A4A, NACC2, NEDD9, NFKBIZ, PAM, PARVB, PTPN22, RAB27A, RASA2, RFX2, RIPK2, SEPTIN9, SHISA5, SLA, SLC36A1, TMTC2, TOM1, TRPS1, VMP1, WARS1
Column: 41586_2025_9534_MOESM3_ESM.xlsx-Supplementary_Table_17-Unnamed_89

Paper: PMC12589125 (part 10 of 14)
